Source: Rummagene, which extracts columns of genes from supplementary tables. Genes are given as human symbols even where the study used another organism, and not in the table's order.

Genes (21): AFP, AHSG, ALAS2, C1QA, CDH5, COL3A1, DCT, HBE1, HBG1, HBG2, HBZ, HLA-DPA1, HLA-DRA, HLA-DRB1, HLA-DRB5, IGK, NANOG, PMEL, RGS1, SOX10, VWF
Column: fcell-09-682002.nxml--Gene_symbol
Caption: 36 significant genes. CDK2 was an independent prognostic gene in LUAD (HR > 1) (**Table 5**)  The analysis of Univariate regression about 36 genesMFNGGIMAP6GIMAP7CSF2RBIL10RAP2RY8SASH3RCSD1TIFABSIT1IL16RASAL3IRF8CD6SNX20TAGAPSNAI3RASGRP2SLAMF1ARHGAP25ARHGAP15CD5ACAP1GIMAP1TBC1D10CTRAF3IP3ZAP70LY9MAP4K1ARHGAP30PTPRCTESPA1ASB2KLHL6CD37CDK2

Genes (36): ACAP1, ARHGAP15, ARHGAP25, ARHGAP30, ASB2, CD37, CD5, CD6, CDK2, CSF2RB, GIMAP1, GIMAP6, GIMAP7, IL10RA, IL16, IRF8, KLHL6, LY9, MAP4K1, MFNG, P2RY8, PTPRC, RASAL3, RASGRP2, RCSD1, SASH3, SIT1, SLAMF1, SNAI3, SNX20, TAGAP, TBC1D10C, TESPA1, TIFAB, TRAF3IP3, ZAP70
Column: fcell-09-682002.nxml--Id

Paper: PMC8366777
